Paper: PMC13669344 (part 1 of 11)
Gene lists read by software from the paper's tables and supplementary files (Rummagene). Names were converted to human gene symbols, whatever the organism studied; row order is not kept.

Column: 41467_2026_76814_MOESM1_ESM.pdf-12-Unnamed_1; 41467_2026_76814_MOESM1_ESM.pdf-13-Unnamed_1
Genes (8): CAMP, CCL1, CCL8, IDO1, IL1B, LYZ, P2RX7, TXN

Column: 41467_2026_76814_MOESM1_ESM.pdf-12-Unnamed_2; 41467_2026_76814_MOESM1_ESM.pdf-13-Unnamed_2
Genes (5): CCL19, CCL21, CXCL13, GZMB, PRF1

Column: 41467_2026_76814_MOESM1_ESM.pdf-12-Unnamed_3; 41467_2026_76814_MOESM1_ESM.pdf-13-Unnamed_3
Genes (5): CCL13, CCL18, CXCL2, NPC2, S100A9

Column: 41467_2026_76814_MOESM1_ESM.pdf-12-Unnamed_4; 41467_2026_76814_MOESM1_ESM.pdf-13-Unnamed_4
Genes (10): CCL19, CCL21, CD40LG, CXCL13, CXCL9, GBP1, GZMB, IDO1, IL32, PRF1

Column: 41467_2026_76814_MOESM1_ESM.pdf-12-Unnamed_5; 41467_2026_76814_MOESM1_ESM.pdf-13-Unnamed_5
Genes (9): CAMP, CCL1, CCL8, IDO1, IL1B, LYZ, P2RX7, S100A8, TXN

Column: 41467_2026_76814_MOESM1_ESM.pdf-12-Unnamed_6; 41467_2026_76814_MOESM1_ESM.pdf-13-Unnamed_6
Genes (6): CCL19, CCL21, CXCL13, GNLY, GZMB, PRF1

Column: 41467_2026_76814_MOESM1_ESM.pdf-12-Unnamed_8; 41467_2026_76814_MOESM1_ESM.pdf-13-Unnamed_8
Genes (15): CAMP, CCL1, CCL17, CCL19, CCL8, CD40LG, CXCL9, GBP1, IDO1, IL1B, IL32, LYZ, P2RX7, TXN, VDR

Column: 41467_2026_76814_MOESM2_ESM.xlsx-PTB_DGE_gene_lists__PTB_DGE-Unnamed_1
Genes (1125): AAGAB, ABHD17A, ABTB1, ACAD8, ACKR5, ACYP2, ADAM15, ADARB1, ADAT3, ADD3, ADH1B, AEBP2, AEN, AGAP2, AGAP9, AGFG2, AIM2, AKAP8, AKNA, AMH, AMOTL2, ANKH, ANKHD1, ANKRD10, ANKRD12, ANKRD13D, ANKRD20A1, ANKRD36, ANKRD36B, ANKRD36C, ANKRD44, ANKZF1, ANP32B, ANTKMT, ANXA2R, ANXA6, AP1G2, AP2A2, APBA3, APBB1, APOBEC3D, APOBEC3G, ARGLU1, ARHGAP15, ARHGAP4, ARHGAP45, ARHGAP9, ARHGDIB, ARHGEF1, ARHGEF18, ASF1A, ASH1L, ASNS, ASS1, ATAD2B, ATAD3A, ATF4, ATF7IP, ATM, ATP13A1, ATP2A3, ATP2B1, ATP2B4, ATP8A1, ATP8B2, ATRX, ATXN7, ATXN7L3B, AURKAIP1, B3GAT3, B4GALT3, BACE2, BACH2, BAGE3, BAGE5, BANK1, BBX, BCAS4, BCL11B, BCL2, BICDL1, BIN1, BIN2, BIRC3, BIRC6, BLK, BLNK, BMERB1, BORCS8, BPTF, BRAF, BRD1, BRD2, BRD4, BTBD6, BTG1, BTG2, BTN3A1, BUB3, C11orf58, C12orf75, C15orf40, C1orf116, C3, C4orf46, C6orf62, C7, C8orf74, C9orf40, CALML3, CAMK2D, CAMK4, CARD11, CARD8, CASP8, CBX7, CCDC107, CCDC159, CCDC184, CCDC47, CCDC66, CCDC88B, CCDC88C, CCL19, CCL21, CCNG1, CCNT2, CCR4, CCR6, CCR7, CCT7, CD180, CD19, CD2, CD200, CD22, CD247, CD27, CD28, CD34, CD37, CD3D, CD3E, CD5, CD69, CD7, CD79A, CD79B, CD8A, CD96, CDC14A, CDC25B, CDC42EP3, CDC42SE1, CDC42SE2, CDK11A, CDK13, CDK2AP2, CDKN1B, CDKN2D, CDPF1, CELF2, CERK, CERS4, CGB2, CGGBP1, CHD1, CHD2, CHD3, CHKB, CHMP6, CHMP7, CHRFAM7A, CIRBP, CKMT1A, CKS1B, CLDND1, CLEC17A, CLK1, CLSTN3, CLU, CMKLR2, CMTR1, CNN2, CNNM3, CNOT1, CNOT6L, CNTRL, COA1, COIL, CORO1A, CPNE1, CPNE5, CPSF1, CPSF6, CRKL, CRLF3, CSK, CSNK1G2, CST7, CTBP1, CTLA4, CUTA, CXCL13, CXCR3, CXCR4, CXCR5, CYBC1, CYFIP2, CYLD, CYTIP, D2HGDH, DCK, DCLRE1C, DDHD2, DDX17, DDX23, DDX39B, DDX5, DDX50, DEF6, DEGS2, DENND2D, DENND4A, DEXI, DGCR2, DGKA, DGKD, DGKZ, DHPS, DHX9, DIDO1, DIMT1, DIO3, DMAP1, DMPK, DNAJC5, DNASE1, DNASE1L3, DOCK2, DOCK9, DRD5, DTX3, DUOX1, DUSP2, DUT, DUX4, DYNLL2, DYRK1A, DYSF, E4F1, EAF2, EBF1, ECHDC2, EEF1B2, EEF1D, EEF1G, EEF2KMT, EEIG1, EHD1, EIF3F, EIF3G, EIF4A2, EIF4B, ELK3, ELK4, ELMO1, ELMO2, ELN, ELOA2, ELOVL5, EMB, EML3, ENDOD1, ENPP2, EPB41, EPC1, EPHA4, EPHB1, EPM2AIP1, ERAP2, ERBIN, ETS1, EVX1, EZR, FAAP20, FABP1, FAM117A, FAM193B, FAM3C, FAM53B, FANCE, FAU, FBH1, FBL, FBRS, FBXL8, FBXO44, FBXW4, FCF1, FCHSD2, FCMR, FCRL1, FCRL3, FCRL5, FDCSP, FDPS, FGD3, FGFR4, FIZ1, FKBP11, FLAD1, FLOT2, FLT3LG, FMOD, FOXD4L1, FOXP1, FRG1, FSCN2, FUBP1, FUS, FYN, FZR1, GABBR1, GAGE10, GALR3, GALT, GATA3, GCSAM, GDF1, GFI1, GGA2, GIMAP4, GIMAP7, GJC2, GLCCI1, GLS, GNB5, GNG2, GNLY, GOLGA6L6, GOLGA8A, GP9, GPR174, GPR18, GPR183, GPR52, GPRIN3, GRAP, GRAPL, GRK2, GRK5, GRK6, GRM4, GSDMD, GTPBP1, GZMB, GZMK, H1-10, H1-2, H1-3, H1-4, H1-5, H2AC11, H2AC12, H2AC13, H2AC16, H2AC17, H2AC19, H2AC21, H2AC6, H2AC8, H2BC10, H2BC11, H2BC12L, H2BC14, H2BC15, H2BC17, H2BC18, H2BC3, H2BC4, H2BC5, H2BC7, H2BC8, H2BC9, H3C1, H3C10, H3C11, H3C12, H3C13, H3C15, H3C2, H3C3, H3C4, H3C7, H3C8, H4C1, H4C12, H4C13, H4C15, H4C2, H4C3, H4C4, H4C5, H4C6, H4C8, H4C9, HAUS5, HBQ1, HDAC10, HDAC7, HECA, HENMT1, HINT1, HLA-DOB, HLA-F, HMGB1, HMGB2, HMGN1, HMGN2, HNRNPA0, HNRNPA1, HNRNPA2B1, HNRNPDL, HNRNPH1, HNRNPH3, HNRNPU, HSH2D, ICAM2, ICAM3, ICOS, IFITM1, IFNA4, IFT57, IGFBP7, IGLL5, IKBKB, IKBKE, IKZF1, IKZF3, IL11RA, IL24, IL2RB, IL7R, ILF3, ING1, INHA, INO80B, INPP5D, INTS8, IP6K2, IRF3, IRF4, IRF8, ISG20, ITFG2, ITGA4, ITK, ITPKB, ITPR3, JAK3, JARID2, JAZF1, JCHAIN, JMJD1C, JMJD7, JPT1, JPT2, KAT7, KCNJ4, KCNK5, KCTD5, KDM2A, KDM4C, KDM5D, KIF22, KIR3DL1, KLC1, KLC2, KLF12, KLF2, KLHDC3, KLHL17, KLRB1, KLRG1, KLRK1, KMT2A, KMT2E, KRAS, KRT18, KRT28, KRTAP10-12, KRTAP10-3, KRTAP12-3, KRTAP20-3, KRTAP4-7, KRTAP5-8, LAD1, LAS1L, LAT, LAX1, LBH, LBR, LCE1D, LCK, LDB1, LDHB, LDLRAD4, LEF1, LENG8, LGALS7B, LIMD1, LIMD2, LINGO1, LMF1, LMF2, LMNB1, LMO1, LPIN1, LPIN2, LSM14A, LSM2, LSR, LTB, LUC7L, LUC7L3, LUM, LYL1, LYRM2, MAEA, MAL, MAN2A1, MAP3K1, MAP3K10, MAP4K1, MAP4K2, MAP4K4, MAPK8IP3, MAPKBP1, MARCHF6, MARCKSL1, MARK4, MAST3, MAVS, MBD3L2, MBTPS1, MCM2, MCM5, MCOLN2, MCPH1, MDM4, MDN1, MEF2C, MEPCE, MFNG, MGAT5, MGP, MIDEAS, MIGA2, MKNK2, MLEC, MLLT6, MOB2, MOB3A, MPRIP, MS4A1, MSI2, MSTO1, MTA1, MTMR1, MXD4, MYBBP1A, MYBL2, MYCBP2, MYH9, MYNN, MZB1, MZT2B, NAP1L4, NAPSA, NASP, NAXD, NBPF12, NBPF14, NBPF15, NBPF19, NCOA5, NDE1, NET1, NFATC1, NFATC2, NFATC2IP, NFYA, NHERF1, NHP2, NIBAN3, NICN1, NIPA1, NKG7, NKX2-4, NKX6-2, NLRC3, NLRC5, NLRP1, NOP53, NOP56, NOTCH1, NPDC1, NPIPA1, NPIPB3, NPIPB6, NPM1, NR2C1, NR2F1, NREP, NSD1, NSMCE4A, NSUN5, NUCKS1, NUCLEOLIN, NUDT14, NUP205, NUP88, OCIAD2, ODC1, OFD1, OGA, OGT, OLFML3, OMA1, OR4F21, ORAI2, ORMDL3, P2RX5, P2RY8, PABPN1, PARM1, PARP1, PARP8, PATZ1, PAX5, PAXX, PBXIP1, PCBP4, PCED1A, PCED1B, PCF11, PCID2, PCNX2, PDCD4, PDE4D, PDE7A, PDLIM1, PEX3, PGAP3, PGF, PGGHG, PHAX, PHF12, PHF6, PIEZO1, PIGL, PIK3C2B, PIK3CD, PIK3IP1, PIK3R1, PILRB, PIM2, PIP4K2A, PITX2, PKIG, PKN1, PLAC8, PLCG1, PLCG2, PLCL2, PLD4, PLEKHF2, PLEKHM1, PLSCR3, PLVAP, PLXDC1, PNISR, PNN, PNRC2, POLH, POLR3K, POM121C, POMZP3, POU2AF1, POU2F2, POU5F1, POU6F1, PPM1K, PPP1CC, PPP1R15B, PPP1R2, PPP1R35, PPP2R1B, PPP2R5C, PPP3CC, PPP6R1, PRAMEF6, PRDM1, PRDX2, PRELID3B, PRF1, PRKAA1, PRKAB2, PRKCB, PRKCH, PRKD2, PRKX, PRMT8, PRPF3, PRPF38A, PRPF38B, PRPF6, PRR12, PRR5, PRR7, PRRC2B, PSD4, PSIP1, PTGDR, PTOV1, PTPN4, PTPN7, PTPRC, PTPRCAP, PVRIG, PYGO2, PYHIN1, QRSL1, R3HCC1, R3HDM4, RABGAP1L, RACK1, RALGPS2, RANBP3, RASA2, RASA3, RASAL3, RASGRP2, RASSF2, RBBP6, RBL2, RBM18, RBM33, RBM38, RBM39, RBM4, RBM6, RBP5, RCOR3, RCSD1, RESF1, REXO4, RGL2, RGS1, RGS19, RHOF, RHOH, RIPOR2, RNASEH2B, RNASEH2C, RNF166, RNPEPL1, RPL10A, RPL11, RPL12, RPL13, RPL13A, RPL14, RPL15, RPL17, RPL18, RPL18A, RPL19, RPL21, RPL22, RPL23, RPL24, RPL26, RPL27, RPL27A, RPL28, RPL29, RPL30, RPL31, RPL32, RPL34, RPL35, RPL35A, RPL36, RPL36A, RPL37, RPL37A, RPL38, RPL39, RPL4, RPL41, RPL5, RPL6, RPL7, RPL7A, RPL8, RPL9, RPLP0, RPLP1, RPLP2, RPS10, RPS11, RPS12, RPS13, RPS14, RPS15, RPS15A, RPS16, RPS17, RPS18, RPS19, RPS2, RPS20, RPS21, RPS23, RPS24, RPS25, RPS26, RPS27, RPS27A, RPS28, RPS29, RPS3, RPS3A, RPS4X, RPS4Y1, RPS5, RPS6, RPS6KA3, RPS6KB2, RPS7, RPS8, RPSA, RSF1, RSRP1, RTP2, RUBCNL, S100B, SAMD10, SAMD3, SAP25, SARAF, SASH3, SATB1, SBF1, SCAP, SCFD2, SEC31B, SECISBP2, SEL1L3, SELENOP, SELL, SENP6, SENP7, SEPTIN1, SEPTIN6, SEPTIN9, SERGEF, SERPINB9, SESN3, SETD2, SETD5, SF1, SF3A2, SF3B1, SF3B3, SFI1, SFPQ, SFRP2, SFSWAP, SFTPB, SFXN1, SH2B1, SH2D1A, SH2D3C, SH3GLB2, SH3YL1, SHFL, SIDT1, SIGIRR, SIN3B, SINHCAF, SIPA1, SIRAL2, SIRPG, SLC10A7, SLC16A7, SLC23A3, SLC27A4, SLC33A1, SLC33A2, SLC35E2B, SLC35G6, SLC38A1, SLC40A1, SLC44A2, SLC9B2, SLCO2A1, SLFN12L, SLFN5, SMCHD1, SMDT1, SMG1, SNCG, SNRNP70, SNRPA1, SNRPN, SNU13, SNURF, SNX22, SORL1, SOX12, SP100, SP110, SP140, SP140L, SP7, SPDYE16, SPDYE3, SPDYE5, SPG7, SPIB, SPOCK2, SPPL2B, SREK1, SRRM2, SRSF1, SRSF11, SRSF2, SRSF3, SRSF5, SS18, SSH2, STAB1, STAMBPL1, STAT5B, STING1, STK16, STK17A, STK17B, STK4, STMN1, STMN3, STRBP, STX1B, SUCLG2, SUCO, SULT1A4, SULT1B1, SUSD3, SVIP, SYNGR4, SYNRG, SYTL1, SYVN1, TAF1D, TAF2, TAF7, TAGAP, TARBP1, TARDBP, TARP, TAS1R3, TASOR2, TBC1D10A, TBC1D10C, TBC1D13, TBC1D3C, TBC1D4, TCEA1, TCF4, TCF7, TCIM, TENT5C, TERF2IP, TESC, TESPA1, TFDP1, TGFBR2, TGFBR3L, THEM4, THEMIS, THY1, TIAL1, TIGIT, TIMM10B, TLE5, TLK2, TMA7, TMC6, TMC8, TMED4, TMEM106C, TMEM116, TMEM131L, TMEM154, TMEM181, TMEM259, TMEM50B, TMPO, TNFRSF13B, TNFRSF13C, TNFRSF25, TNK2, TOE1, TOP2B, TOX, TP53, TP53BP1, TP53TG3B, TPD52, TRA2A, TRABD, TRABD2A, TRAF3IP3, TRAF5, TRANK1, TRAPPC4, TRAPPC9, TRAT1, TRIB2, TRIM14, TRIM22, TRIM28, TRIM51, TSEN54, TSPAN13, TSPYL1, TSPYL2, TSTD1, TTC14, TTC17, TTC39C, TTC9, TTN, TUBA4A, TUBGCP6, TUSC2, TUT4, TXNDC5, U2AF2, UBA52, UBA7, UBALD1, UCP2, UPF2, UPK3BL1, UPK3BL2, USP17L11, USP17L12, USP17L15, USP17L3, USP18, USP34, USP6NL, UTF1, VAMP1, VAMP2, VANGL2, VPREB3, VPS13B, VWF, WAS, WASHC1, WBP1, WDR33, WDR6, WDR77, WDR82, WIPF1, WNT10A, WNT8A, XCR1, XKR6, XRCC1, YAF2, YDJC, YTHDC1, YTHDC2, YWHAZ, ZAP70, ZBED5, ZBTB16, ZBTB18, ZBTB25, ZBTB37, ZBTB38, ZBTB4, ZC3H11A, ZC3H12D, ZCCHC10, ZDHHC18, ZFP36L1, ZFP36L2, ZFP69B, ZIC3, ZNF208, ZNF276, ZNF28, ZNF33B, ZNF346, ZNF394, ZNF417, ZNF444, ZNF461, ZNF580, ZNF587, ZNF705A, ZNF736, ZNF761, ZNF764, ZNF845, ZNF85, ZRANB2

Column: 41467_2026_76814_MOESM2_ESM.xlsx-PTB_DGE_gene_lists__PTB_DGE-Unnamed_2
Genes (999): ABI1, ABI3BP, ACO1, ACO2, ACOT7, ACP2, ACTN1, ACTR3, ACVR1B, ADAM12, ADAM19, ADAM28, ADAM8, ADAMDEC1, ADAMTS4, ADGRE2, ADO, ADPRS, AEBP1, AGTRAP, AHCYL1, AIFM2, AIM2, AK4, AKAP11, AKIRIN1, AKT1S1, ALAS1, ALDH1A3, ALDH1B1, ALDOA, ALDOC, ALPK1, ANGPTL2, ANKRD37, ANPEP, ANTXR2, ANXA11, ANXA2, APOBEC3C, APOD, APOL1, APOO, APRT, AQP9, ARF3, ARHGAP19, ARHGDIB, ARL6IP5, ARL8B, ARLN, ARPC1B, ARPC2, ASAP1, ATF5, ATG3, ATP13A3, ATP2A3, ATP5F1B, ATP5F1E, ATP6AP2, ATP6V1A, ATXN2L, B2M, B4GALT1, BACC1, BASP1, BCAT1, BCL2, BCL2A1, BCL3, BCL6, BGN, BHLHE40, BHLHE41, BID, BMAL2, BMP1, BNIP3, BNIP3L, BRD10, BZW1, C16orf54, C17orf58, C1R, C1RL, C1S, C1orf122, C1orf54, C3, C5orf15, CA12, CA2, CALD1, CALHM2, CALHM6, CALM3, CALR, CALU, CAMP, CAPG, CAPZA1, CAPZB, CARD19, CAST, CAVIN3, CBR3, CBX3, CCDC71L, CCDC80, CCDC88B, CCL1, CCL17, CCL19, CCL3, CCL3L3, CCL4L2, CCL5, CCL8, CCN4, CCND2, CCR1, CCR5, CD14, CD2, CD226, CD248, CD274, CD276, CD28, CD3D, CD3E, CD40, CD40LG, CD44, CD48, CD53, CD58, CD6, CD80, CD82, CD83, CD99, CDA, CDC42SE1, CDC42SE2, CDKN1A, CEBPB, CELF1, CEP85L, CERCAM, CERS5, CFLAR, CHCHD2, CHI3L1, CHIC2, CHIT1, CHMP4B, CHMP7, CHST11, CHST15, CHSY1, CIAO2A, CIAO2B, CILP, CKAP4, CKLF, CLEC10A, CLEC11A, CLEC12A, CLEC2B, CLEC4E, CLEC5A, CLEC6A, CLIC1, CLIP1, CLSTN3, CMC2, CMTM3, CMTM6, CNBP, CNIH3, CNOT3, COL16A1, COL1A1, COL1A2, COL27A1, COL3A1, COL5A1, COL5A2, COL5A3, COL6A1, COL6A2, COL6A3, COPS8, CORO1A, COTL1, COX4I1, COX5A, COX5B, COX6C, COX7B, COX8A, COXFA4L3, CP, CRISPLD2, CSF1, CSF2RA, CSF2RB, CSGALNACT2, CSK, CSNK1G1, CSTB, CTHRC1, CTSB, CTSK, CTSS, CUL1, CXCL9, CYBB, CYC1, CYP1B1, CYP26B1, CYP27B1, CYRIB, CYTH4, CYTIP, DARS1, DAZAP1, DCK, DDIT4, DEK, DENND4B, DENND5A, DERL1, DESI1, DHRS7, DIAPH1, DNM1, DNMT1, DNTTIP1, DOCK10, DOCK8, DPT, DPYSL3, DRAM1, DRAP1, DUSP5, DYNLL1, DYRK2, EAF1, EEF1B2, EEF1G, EFHD2, EGFL6, EGLN3, EGR2, EIF3H, EIF3M, EIF4EBP1, EIF5A, ELL, ELOB, EMILIN1, EML4, EMP1, EMP3, ENO1, ENO2, ENTPD1, EPOP, EPRS1, EPS15, ERO1A, ETHE1, ETV6, EVI2A, EVI2B, EVL, EXOC5, EYA3, F8A1, FADS1, FADS2, FAM120A, FAM162A, FAM20C, FAM89B, FAP, FBLN2, FBN1, FBP1, FBXO32, FBXW5, FCAR, FCGR2B, FCGR2C, FCHO1, FCHSD2, FCN1, FDX1, FERMT3, FGFR1, FGL2, FGR, FHAD1, FHL3, FKBP10, FKBP5, FLNA, FLT1, FMNL1, FMNL3, FMO1, FN1, FNDC3B, FOSL2, FPR3, FSCN1, FTH1, FUBP1, FUNDC2, FURIN, FXYD2, FYB1, G0S2, G3BP1, G6PD, GADD45G, GALM, GART, GAS1, GASK1B, GBE1, GBP1, GBP2, GBP4, GBP5, GCH1, GFPT2, GGT5, GHITM, GK, GLE1, GM2A, GMFG, GNA15, GNAS, GNG2, GNPTAB, GNS, GOLM1, GP1BA, GPI, GPR68, GPR84, GPSM3, GPX4, GRAMD1A, GREM1, GSN, GSTO1, GTF2A1, GTF2F2, GTF3A, GUK1, GXYLT2, GZMA, H1-3, H1-4, H1-5, H2AC11, H2AC12, H2AC13, H2AC17, H2AC19, H2BC26, H2BC4, H3C10, H3C13, H3C15, H3C2, H3C4, H3C7, H3C8, H4C15, H4C4, HAPLN3, HCAR2, HCFC1R1, HCK, HCST, HDGF, HDHD5, HEXB, HIGD2A, HILPDA, HIPK3, HIVEP2, HK2, HK3, HLA-A, HLA-B, HLA-C, HLA-F, HLX, HMGA1, HPRT1, HS3ST3B1, HSD11B1, HSD3B7, HSPA6, HSPA9, HSPG2, HTRA3, HVCN1, HYOU1, IARS1, ICAM1, IDO1, IDS, IER3, IER5, IFIH1, IFNAR1, IFNGR2, IGFBP3, IGFBP6, IGFLR1, IGSF6, IK, IL10RA, IL17RA, IL18BP, IL1B, IL1RN, IL21R, IL27RA, IL2RG, IL32, IL3RA, IL4I1, IL4R, ILRUN, IMMT, INHBA, INSIG1, IRAK1, IRF1, ISLR, ITGA5, ITGAL, ITGAM, ITGAX, ITGB2, ITK, ITPR1, JAG1, JAK3, JAML, JUNB, KCNN4, KCTD7, KDM1B, KDM2B, KDM7A, KDSR, KLHDC7B, KLHL5, KRTCAP2, KYNU, LACTB, LAGE3, LAP3, LCK, LCP1, LCP2, LDHA, LEF1, LFNG, LGALS2, LILRA3, LILRB2, LILRB4, LIMD2, LIMK1, LIPG, LITAF, LMBRD2, LMNB1, LMO4, LONP1, LOXL1, LOXL2, LPAR1, LPCAT2, LPCAT4, LPXN, LRCH1, LRP12, LRRC61, LSP1, LST1, LTA, LTB, LY75, LYZ, MAD2L2, MAP1S, MAP2K1, MAP2K3, MAP3K2, MAP3K5, MAP4K1, MAPKAPK2, MARCHF1, MATK, MAX, MBD2, MBNL1, MCMBP, MCOLN2, MCTP1, MDM2, MED15, MFGE8, MFHAS1, MFSD12, MIF, MITD1, MKKS, MKRN1, MMP1, MMP12, MMP14, MMP2, MMP9, MOB1A, MPZL1, MREG, MRPS6, MSANTD3, MSC, MSN, MT1E, MT1F, MT1G, MT1H, MT1HL1, MT1M, MT1X, MT2A, MTF1, MTHFD1, MTHFD2, MXI1, MXRA5, MYC, MYD88, MYO1E, MYO1F, MYO1G, MYOF, NAP1L1, NARF, NCF1, NCF2, NCK1, NDE1, NDRG1, NDUFA1, NDUFA8, NDUFB4, NDUFB5, NDUFB9, NDUFS3, NDUFS6, NECAP2, NECTIN2, NEK6, NFE2L2, NFE2L3, NFKB1, NFKB2, NFKBIA, NFKBIE, NFX1, NIBAN1, NIBAN2, NINJ1, NLGN2, NMI, NOL11, NOTCH2, NR1H3, NRBF2, NRIP3, NRP1, NRROS, NUB1, NUP62, NUP98, NUPR1, OPTN, OSBPL8, P2RX7, P4HA1, P4HB, PACSIN2, PAG1, PAIP2, PAK2, PAPLN, PAPSS1, PARP6, PARVB, PBDC1, PCBP1, PCNX1, PCOLCE, PCSK6, PDCD1LG2, PDE4DIP, PDGFRA, PDIA3, PDLIM4, PDLIM7, PDPN, PEA15, PES1, PFKFB4, PFKP, PFN1, PGAM4, PGBD5, PGD, PGK1, PGM2, PHC2, PHF21A, PHLDA3, PHPT1, PI15, PIGT, PIK3AP1, PIK3C3, PIK3CB, PIK3CG, PILRA, PIM1, PKD2, PKM, PLA2G4C, PLAUR, PLBD1, PLCL2, PLEC, PLEK, PLEKHG3, PLEKHO1, PLEKHO2, PLIN3, PLK3, PLOD2, PLP2, PLSCR3, PLXNB2, PNP, PNRC1, POLG, POLK, POMP, POSTN, PPA1, PPARGC1B, PPID, PPIF, PPIH, PPM1M, PPP1R14B, PPP1R18, PPP4C, PPP4R3A, PRDX1, PRELID1, PRKCD, PRKD3, PRLHR, PRNP, PRPS2, PRRX1, PRSS23, PRXL2A, PRXL2B, PSMA4, PSMA6, PSMB10, PSMB4, PSMB8, PSMB9, PSMC1, PSME1, PSME2, PSTPIP1, PTGDS, PTGES2, PTGFRN, PTK2B, PTMA, PTPN1, PTPN12, PTPN6, PTPN7, PTPRC, PTPRCAP, PTPRE, PTPRJ, PYCARD, QPCT, RAB12, RAB13, RAB5IF, RAB8A, RABAC1, RAC2, RAD23B, RAF1, RALA, RALB, RAP1B, RASAL2, RASGRP1, RASSF5, RBM19, RBPJ, RBX1, RDX, RELB, RELT, REX1BD, RFTN1, RGS16, RHBDF2, RHOA, RHOC, RHOG, RHOQ, RIGI, RILPL2, RIOK3, RIPK2, RNASEK, RNASET2, RND3, RNF114, RNF181, RNF19B, RNF44, ROBO1, ROCK1, RPAP3, RPL12, RPL18A, RPL29, RPL36, RPL36A, RPL4, RPLP0, RPS10, RPS16, RPS18, RPS25, RPS27L, RPS3, RPS9, RRAS, RRP1, RTN1, RUNX3, S100A10, S100A4, S100A6, S1PR2, S1PR3, SAMD1, SART3, SBNO2, SCAF11, SCARF1, SCIMP, SCO2, SDHD, SEH1L, SELENOM, SEMA4A, SEMA4D, SEPTIN1, SERF2, SERPINE1, SERPINF1, SERPING1, SF3A1, SF3B2, SFRP2, SFXN1, SFXN3, SGTB, SH3BGRL3, SH3BP1, SH3BP2, SH3BP5, SH3GLB1, SH3PXD2B, SIGLEC10, SIRPA, SLAMF1, SLAMF7, SLAMF8, SLC16A1, SLC16A3, SLC17A9, SLC1A4, SLC20A1, SLC25A11, SLC28A3, SLC2A1, SLC2A3, SLC2A5, SLC2A6, SLC30A1, SLC31A1, SLC39A1, SLC39A11, SLC39A14, SLC41A2, SLC43A3, SLC49A3, SLC4A7, SLC6A6, SMAP2, SNRNP200, SNX10, SNX20, SNX8, SOD2, SP1, SP100, SPATA13, SPATA31A6, SPECC1, SPHK1, SPI1, SPN, SPON2, SPP1, SPPL2A, SPTAN1, SQOR, SRC, SRGN, SSBP3, ST8SIA4, STAT1, STAT5A, STEAP2, STEAP3, STK10, STK24, STRA6, STYK1, SULF1, SULF2, SULT1C2, SUN2, SUSD6, SYK, SYT11, TAB2, TANK, TAP1, TAP2, TAPBP, TBC1D9, TBCB, TBK1, TBX21, TCIRG1, TFE3, TFEC, TGFB1, TGFB3, THBS2, THY1, TICAM1, TIMM10, TIMP1, TIPRL, TLR1, TLR8, TMEM109, TMEM119, TMEM45A, TMEM50A, TMEM51, TMPO, TMSB10, TNC, TNF, TNFAIP2, TNFAIP3, TNFAIP6, TNFAIP8, TNFRSF14, TNFRSF1B, TNFRSF4, TNFRSF6B, TNFRSF9, TNFSF10, TNIP1, TNIP2, TNS3, TPI1, TPM3, TPM4, TPMT, TPST1, TRAF1, TRAF2, TRAF3, TRAT1, TRIR, TRPT1, TRPV2, TSFM, TSKU, TSPAN32, TSPAN33, TTC39B, TUBA1C, TUT7, TWF2, TWIST1, TXN, TYMP, UBA52, UBALD2, UBD, UBE2F, UBE2J1, UBE2N, UBE2Z, UBTD2, UBTF, UFM1, UGDH, UPK3BL2, UPP1, UQCRC1, UQCRHL, USP3, USP4, VAC14, VAMP5, VASP, VAV1, VCAM1, VDAC1, VDAC2, VDR, VEGFA, VIM, VMA22, VOPP1, VPS37C, WARS1, WDFY1, WIPF1, WTAP, XPO6, YBX1, YEATS2, YPEL4, YWHAG, ZBTB7A, ZBTB7B, ZC3H12A, ZCCHC2, ZDHHC20, ZEB2, ZFP91, ZFYVE16, ZMIZ1, ZNF267, ZNF292, ZNF384, ZNF385A, ZNF432, ZNF841, ZNFX1

Column: 41467_2026_76814_MOESM2_ESM.xlsx-PTB_DGE_gene_lists__PTB_DGE-Unnamed_3
Genes (916): A2M, AASS, ABCA1, ABCA3, ABCA7, ABCA8, ABCC5, ABCC6, ABCG1, ABHD5, ABTB1, ACAA2, ACADVL, ACAT1, ACE, ACKR2, ACOT1, ACOT2, ACP5, ACSS2, ACSS3, ACTN4, ACYP2, ADAM9, ADAP2, ADARB1, ADCY4, ADGRF5, ADGRL2, ADH1B, ADHFE1, ADI1, ADIRF, ADORA3, AFAP1L1, AFF3, AGBL1, AGER, AGFG2, AHCYL2, AK1, AKAP12, AKAP13, AKR1B1, ALDH1A1, ALDH3A2, ALOX5AP, ALPL, ALS2CL, AMIGO2, AMOTL1, AMOTL2, AMY1A, ANAPC13, ANK3, ANOS1, ANTKMT, ANXA3, ANXA8, AOC3, AP1B1, AP2A2, AP2B1, APCDD1, APOC1, APOC2, APOE, AQP1, AQP3, AQP4, ARHGAP29, ARHGEF15, ARHGEF17, ARHGEF26, ARHGEF38, ARRB1, ARRDC3, ARSD, ASAH1, ASL, ATOH8, ATP11A, ATP13A4, ATP1B1, ATP5IF1, ATP8A1, AUH, AXIN2, AXL, B3GNT2, B3GNT7, BAIAP2, BCAM, BCAT2, BDH2, BDP1, BEX3, BEX4, BIRC7, BLVRB, BMF, BMP4, BMPR2, BOK, BORCS7, BTG2, BTNL9, C16orf89, C19orf33, C1QC, C1QTNF5, C1orf116, C1orf162, C1orf198, C3orf52, C4B, C4BPA, C4orf46, C6orf62, C7, C9orf152, CABLES1, CACFD1, CACHD1, CACNA2D2, CADM1, CAMK2N1, CAPN12, CAPN2, CAPN3, CASD1, CASS4, CASZ1, CAT, CAV1, CAV2, CCL14, CCL18, CCN1, CD151, CD163, CD180, CD22, CD300A, CD34, CD36, CD55, CD59, CD93, CDC50B, CDCA7L, CDCP1, CDH1, CDH5, CDKL2, CDKN1C, CEACAM1, CEBPD, CEMIP2, CERS2, CES1, CFAP221, CFD, CFL2, CFTR, CGN, CGNL1, CHID1, CHLSN, CHP1, CHPT1, CHRDL1, CIRBP, CITED2, CKB, CLDN18, CLDN4, CLDN5, CLDN7, CLEC14A, CLEC3B, CLIC3, CLIC5, CLN6, CMTM8, CNN3, CNNM3, COBLL1, COL4A3, COL8A1, COLEC12, COQ2, COXFA4, CPEB2, CPM, CPT1A, CPVL, CRB3, CRIP2, CRTAC1, CRY2, CRYAB, CRYL1, CSF3R, CSHL1, CSRNP1, CTDSPL, CTNNB1, CTSA, CTSC, CTSD, CTSF, CUEDC1, CXADR, CXCL17, CXCL2, CYB5A, CYB5R3, CYBRD1, CYP27A1, CYP4B1, DACH1, DAPK1, DAPK2, DCXR, DDAH1, DDX17, DDX5, DEFB130A, DELE1, DGCR2, DGKD, DHCR24, DHRS1, DHRS3, DHRS7B, DKK3, DLC1, DMAC2, DMBT1, DMPK, DMTN, DNASE1L3, DNASE2, DOCK6, DOCK9, DPY19L1, DPYSL2, DSP, DST, DSTN, DUOX1, DUOXA1, DUSP1, DUSP3, DUX4, DYNLL2, DYSF, ECH1, ECHDC1, ECHDC2, ECHDC3, EDIL3, EDNRB, EEF1D, EEPD1, EFEMP1, EFNA1, EGFL7, EGFR, EGLN2, EGR1, EHD2, ELAPOR2, ELN, EMCN, EMP2, ENG, ENOSF1, ENPP2, ENTPD6, EOGT, EPAS1, EPB41L1, EPCAM, EPDR1, EPHB4, EPHX1, EPN2, EPS8L2, ERBB2, ERBB3, ESAM, ESRP1, ESRP2, ETS2, ETV1, EZR, F11R, F13A1, FABP4, FABP5, FAH, FAM177A1, FAM89A, FANCE, FARP1, FASN, FBLN5, FBXW4, FCF1, FCGRT, FCN3, FGFR4, FHL1, FHOD1, FILIP1, FLCN, FLRT3, FLT4, FNBP1L, FOLR1, FOLR2, FOS, FOXF1, FOXP1, FRMD4A, FUCA1, FXYD3, GAA, GAB1, GAB2, GADD45B, GAGE10, GAL3ST4, GALC, GALE, GALNT12, GALNT18, GAS6, GATA2, GATA6, GCHFR, GGA2, GIPC1, GJA5, GLDN, GLMP, GNB4, GNG11, GNG12, GOLIM4, GPD1L, GPM6A, GPR183, GPR34, GPRC5A, GPX3, GRAMD4, GRN, GSTA4, GSTP1, GTF2IRD2B, GUSB, GZF1, H2AJ, HBA1, HBA2, HBB, HEG1, HEXA, HEY1, HGF, HHIP, HIF3A, HIP1, HLA-DMA, HMGN1, HMGN2, HMOX1, HOPX, HP, HP1BP3, HPCAL1, HSBP1, HSDL2, HSPB6, HYAL2, HYI, ID1, ID3, IDH1, IFI27, IFIT1, IFITM10, IFNA8, IFT22, IFT57, IL33, IMPA2, INHA, INMT, INPP5A, INTS3, IRX2, IRX3, ITGA3, ITGB4, ITLN2, ITPR3, ITPRID2, ITSN1, IVD, JCAD, JCHAIN, JDP2, JPT1, KCNAB2, KCNJ5, KCNK5, KCTD10, KCTD12, KCTD5, KIDINS220, KITLG, KLF2, KLF3, KLF4, KLF5, KLHDC8B, KLHL18, KRT18, KRT19, KRT7, KRT8, KRTAP10-12, LAIR1, LAMA3, LAMA5, LAMB2, LAMC2, LAMP1, LAMP3, LANCL1, LAPTM4B, LBH, LDB2, LDLR, LEPR, LGALS7B, LGI3, LGMN, LHFPL6, LIFR, LILRB5, LIMCH1, LIMS2, LIPA, LLGL2, LMNA, LMO3, LMO7, LPCAT1, LPCAT3, LRP5, LRP6, LRPAP1, LRRC36, LRRK2, LSR, LTBP2, LTBP4, LTBR, LURAP1L, LZTS2, MACF1, MAEA, MAF, MAFB, MAGI3, MAL2, MALL, MAMDC2, MAOA, MAP3K20, MAVS, MBIP, MCAM, MCCC1, MCOLN1, MECOM, MEGF9, MERTK, MEST, MFAP4, MFSD2A, MGLL, MGP, MGST2, MICU1, MID1IP1, MKNK2, MLEC, MLPH, MMD, MMP15, MPHOSPH6, MPZL2, MRC1, MRPL14, MS4A4A, MS4A6A, MS4A7, MSLN, MSR1, MTCH1, MTMR6, MTURN, MTUS1, MUC1, MXD4, MYH10, MYH11, MYH14, MYL9, MYO15B, MYO1B, MYO5C, MYRF, MZT2B, NAGLU, NAPSA, NBPF15, NCKAP1, NDNF, NDST1, NEBL, NECAB3, NEDD9, NFIX, NHERF2, NHSL1, NHSL3, NINJ2, NISCH, NIT1, NKD2, NKX2-1, NOTCH1, NOTCH4, NPC2, NPDC1, NPIPA1, NPNT, NR2F1, NR2F2, NR4A1, NR4A2, NR4A3, NREP, NRGN, NTN4, NUDT14, OLR1, OR2AP1, OR2M5, OR9G9, ORMDL3, OSBPL1A, PAK4, PALD1, PALS1, PAPSS2, PARD6B, PARM1, PARVG, PATJ, PCDH1, PCDH17, PCYOX1, PDE7A, PDIA5, PDK4, PDLIM1, PEAK1, PEBP1, PEBP4, PECAM1, PEG10, PER1, PERP, PEX10, PFKFB3, PGC, PGGHG, PHACTR1, PHAX, PHKB, PHLDA1, PHYHD1, PI4K2B, PIGR, PIK3C2A, PIK3IP1, PIK3R1, PITPNM2, PKP4, PLA2G15, PLA2G1B, PLA2G4F, PLAAT3, PLAC8, PLCE1, PLCH1, PLD3, PLEKHG5, PLEKHM1, PLIN2, PLLP, PLS3, PLXNA2, PLXNB1, PMM1, PMP22, PNPLA2, PNPLA6, POLE4, POLR2L, POMZP3, PON2, POR, PPARG, PPDPF, PPL, PPP1R14A, PPP2R5A, PRDX5, PREX2, PRKAA1, PRKAB1, PRKCE, PRKCI, PRKCZ, PRMT8, PROS1, PTBP1, PTMS, PTOV1, PTP4A1, PTPN13, PTPRB, PTPRF, PTPRG, PTPRK, PTPRM, PTPRS, RAB11FIP1, RAB40C, RAB42, RABGAP1L, RALGAPA2, RAMP3, RAP1GAP, RAPH1, RASGRF1, RASSF8, RBM6, RBMS2, RBMS3, RBP4, RBPMS, RCOR1, RENBP, REPS2, RGCC, RGL1, RGL3, RGS1, RGS5, RHOB, RHOBTB1, RHOBTB2, RHOBTB3, RIMKLB, RMDN3, RNASE1, RNASE6, RNF141, RNF152, RNPEPL1, ROBO2, ROS1, RPH3AL, RPS6KA2, RRAD, RTKN2, SAMHD1, SASH1, SAT2, SATB1, SBDS, SCAMP1, SCAMP4, SCAPER, SCARB1, SCARB2, SCCPDH, SCD, SCEL, SCGB3A1, SCGB3A2, SCN7A, SCNN1A, SCTR, SDC1, SDC3, SDCCAG8, SDS, SEC14L1, SECISBP2L, SELENBP1, SELENOP, SELENOW, SEMA6A, SERP1, SETD2, SFTA2, SFTPA1, SFTPA2, SFTPB, SFTPC, SFTPD, SH3D19, SH3GLB2, SH3YL1, SHANK3, SIDT2, SIGLEC1, SIGLEC14, SIK1, SIK2, SLC12A4, SLC16A6, SLC18B1, SLC19A1, SLC19A2, SLC22A3, SLC22A31, SLC25A16, SLC25A20, SLC25A23, SLC25A38, SLC26A11, SLC2A8, SLC34A2, SLC35F6, SLC36A1, SLC39A10, SLC40A1, SLC41A1, SLC41A3, SLC44A4, SLC46A1, SLC6A4, SLCO2A1, SLCO2B1, SLIT2, SLPI, SMAD6, SMAGP, SMPDL3A, SMS, SNCA, SNRPN, SNX24, SNX25, SNX30, SOCS6, SOD3, SORL1, SOX18, SPARCL1, SPATA17, SPATA6L, SPIDR, SPINT2, SPON1, SPRING1, SPRY1, SPRY4, SPTBN1, SREBF1, SREK1, SRGAP2B, SRRM2, SRSF6, SSNA1, ST14, STAB1, STARD13, STARD3, STMN1, STXBP1, SUMF2, SUSD2, SVEP1, SYNGR2, SYNPO, SYT15, TACC1, TACC2, TACSTD2, TANC1, TAS2R19, TBC1D12, TBC1D14, TBC1D17, TBC1D3C, TBC1D4, TBX2, TBXAS1, TCEA3, TCEAL1, TCF21, TCIM, TFCP2L1, TFPI, TGFBR2, THBS1, TIE1, TJP1, TLE2, TLR3, TLR4, TLR7, TM4SF1, TM7SF3, TMC4, TMED4, TMEM100, TMEM245, TMEM37, TMEM54, TMEM63B, TMEM98, TMIGD3, TMPRSS2, TMT1A, TNFRSF19, TNFRSF21, TNFSF13, TNNC1, TNS2, TOX, TP53INP1, TPCN1, TPP1, TPPP3, TPRG1L, TPSAB1, TPST2, TRAPPC14, TREM2, TRIM14, TRIOBP, TRPV4, TSPAN13, TSPAN15, TSPAN4, TSPAN7, TSPYL1, TST, TTC21A, TTC9, TTN, TXNRD2, UBASH3B, UCP2, UNC13B, UPK3B, USP17L11, USP17L12, USP17L3, USP18, USP54, USP9X, VEGFD, VIPR1, VPS35L, VSIG10, VSIG2, VSIG4, VWF, WDR6, WFDC2, WIF1, WLS, WWC1, WWTR1, ZBTB16, ZBTB4, ZBTB42, ZDHHC2, ZFHX3, ZFP36, ZFYVE26, ZMAT1, ZMYND11, ZNF277, ZNF280D, ZNF331, ZNF33B, ZNF516, ZNF551, ZNF627, ZNF736
